Gene lists read by software from the paper's tables and supplementary files (Rummagene). Names were converted to human gene symbols, whatever the organism studied; row order is not kept.

Genes (167): ACER3 ACTR10 ADGRG2 AGO4 AIDA AKAP12 ALG10B ANKRD11 APPBP2 ARL4C ARMC9 ATF6 ATP6V1B2 ATP9B BAZ1B BMP4 CALU CARD8 CBX5 CCNG1 CD55 CD58 CDH1 CDON CHST7 COL12A1 COL4A6 CPM CSTF1 CTSL CYP4F3 CYRIB DAPK1 DCBLD2 DDAH1 DEF8 DENR DLG1 DPY19L1 EHD3 ENC1 ERG28 FAABTP FAM216A FAS FAT3 FBLN1 FBXO22 FGFBP1 GCA GCFC2 GK GMPPA GON7 GORASP2 GPSM2 GSE1 H2BC12 HACD4 HACL1 HNRNPUL2 IFI27L2 IGFBP3 IL1R1 INHBB IRF2BP2 ISG20 ITGA4 KARS1 KCNS2 KCTD12 KDELR3 KMT5B KRT80 KSR1 LARP4B LIN7C LNPEP LONRF2 LPGAT1 LRIG1 LRRFIP1 MAP2K6 MB MEX3D MIPEP MOSPD1 MRPL33 MRPS22 MYO1E MYO7A NADK2 NCOA4 NEDD4 NEDD4L NETO2 NFX1 NME7 NMRK1 NPR3 NR5A2 NSL1 OAZ2 OST4 PAK1 PCYOX1L PDE6D PDE8A PDS5A PGM2L1 PHF10 PKDCC POPDC3 PPP1R7 PRKAR2B PRKD1 PTCH1 PTPN3 RABGAP1L RAC1 REXO2 RFTN1 RNF141 ROCK1 SCD5 SEMA3F SEMA4F SF3B6 SFRP1 SIK3 SLC30A7 SLC39A14 SLC4A7 SNX13 SNX7 SP100 SPP1 SSR1 STARD3NL SUN1 SVIP SYNCRIP SYNGR3 SYTL5 TADA2B TAOK2 TBC1D1 TBX3 TIGAR TM7SF3 TMTC3 TNFSF9 TTC27 TTC7B TUG1 TXNDC16 UBE2E3 UCHL3 ULK2 USP14 YAP1 ZBTB41 ZHX1 ZNF124 ZNF268 ZNF280A ZNF639
Column: mmc3.docx-0-Positive_correlation_3
Caption: The top 100 positively/negatively correlated probes (**Table S3**)  Table S3.Probe Set Was Selected from Top 100 Positively/Negatively Correlated Probes

Genes (172): ACER3 ACTR10 ADGRG2 AGO4 AIDA AKAP12 ALG10B ANKRD11 APPBP2 ARL4C ARMC9 ATF6 ATP6V1B2 ATP9B BAZ1B BMP4 BTD CALU CARD8 CBX5 CCNG1 CD55 CD58 CDH1 CDON CHST7 COL12A1 COL4A6 CPM CSTF1 CTSL CYP4F3 CYRIB DAPK1 DCBLD2 DDAH1 DEF8 DENR DLG1 DPY19L1 EHD3 ENC1 ERG28 FAABTP FAM216A FAS FAT3 FBLN1 FBXO22 FDXR FGFBP1 GCA GCFC2 GK GMPPA GON7 GORASP2 GPSM2 GSE1 H2BC12 HACD4 HACL1 HNRNPUL2 IFI27L2 IGFBP3 IL1R1 INHBB IRF2BP2 ISG20 ITGA4 KARS1 KCNJ6 KCNS2 KCTD12 KDELR3 KMT5B KRT80 KSR1 LARP4B LIN7C LNPEP LONRF2 LPGAT1 LRIG1 LRRFIP1 MAP2K6 MB MEX3D MIPEP MOSPD1 MRPL33 MRPS22 MYO1E MYO7A NADK2 NCOA4 NEDD4 NEDD4L NETO2 NFX1 NME7 NMRK1 NPR3 NR5A2 NSL1 OAZ2 OST4 PAK1 PCYOX1L PDE6D PDE8A PDS5A PGM2L1 PHF10 PKDCC POPDC3 PPP1R7 PRKAR2B PRKD1 PTCH1 PTPN3 RABAC1 RABGAP1L RAC1 REXO2 RFTN1 RNF141 ROCK1 SCD5 SEMA3F SEMA4F SF3B6 SFRP1 SIK3 SLC30A7 SLC39A14 SLC4A7 SNX13 SNX7 SP100 SPP1 SSR1 STARD3NL SUN1 SVIP SYNCRIP SYNGR3 SYTL5 TADA2B TAOK2 TBC1D1 TBX3 TIGAR TM7SF3 TMTC3 TNFSF9 TTC27 TTC7B TUG1 TXNDC16 UBE2E3 UCHL3 ULK2 USP14 VPS54 YAP1 ZBTB41 ZHX1 ZNF124 ZNF268 ZNF280A ZNF639
Column: mmc3.docx-0-Positive_correlation_4
Caption: The top 100 positively/negatively correlated probes (**Table S3**)  Table S3.Probe Set Was Selected from Top 100 Positively/Negatively Correlated Probes

Paper: PMC4372652
